Paper: PMC12041790
Source: Rummagene, which extracts columns of genes from supplementary tables. Genes are given as human symbols even where the study used another organism, and not in the table's order.

Column: mmc1.docx-3-Gene_symbol
Genes (23): TGFB2, ABCA4, IL6, HEY1, GDF5, WNT5A, SFRP4, WNT2B, DUSP5, TGFB3, PTGS2, NAMPT, WNT5B, MYC, CCL2, DLX2, RUNX2, TRIB1, ITGA1, RORA, H2AC8, NFKBIA, HES1

Column: mmc5.xlsx-RUNX2_top10_2024-gene_name
Genes (10): SFRP4, PTGS2, HEY1, GDF5, HES1, TGFB3, DLX2, CCL2, IL6, TGFB2

Column: mmc5.xlsx-MYC_top10_2024-gene_name
Genes (10): NFKBIA, RORA, HEY1, NAMPT, TRIB1, H2AC8, HES1, DUSP5, PTGS2, CCL2

Column: mmc5.xlsx-WNT5A_top10_2024-gene_name
Genes (6): TGFB2, WNT5B, ITGA1, ABCA4, WNT2B, PTGS2
